Paper: PMC13617533
Gene lists read by software from the paper's tables and supplementary files (Rummagene). Names were converted to human gene symbols, whatever the organism studied; row order is not kept.

Column: CTM2-16-e70851-s009.docx-1-Protein
Genes (11): COL2A1, MYC, GLI1, USP28, MMP9, BMI1, GAPDH, BCL2, GLI2, MMP13, USP25

Column: CTM2-16-e70851-s009.docx-2-Primer_set_1
Genes (8): MMP9, COL2A1, GLI1, MMP13, BMI1, MYC, USP25, BCL2
